Source: Rummagene, which extracts columns of genes from supplementary tables. Genes are given as human symbols even where the study used another organism, and not in the table's order.

Genes (38): FLT3, BAP1, NRAS, TP53, NOTCH1, NOTCH2, ALK, CUL3, TSC1, CHD7, EGFR, NF1, SMAD4, RASA1, SMARCA4, CDH10, ATM, ARID1A, TIE1, STAT3, KMT2D, FBXW7, PAPPA2, RB1, CDKN2A, NOTCH3, APC, TSC2, DDR2, PTEN, PIK3CA, NFE2L2, CDH1, KRAS, KAT6A, ARID2, KDM6A, KEAP1
Column: sj-docx-4-tam-10.1177_17588359251370510.docx-0-GENE; sj-docx-6-tam-10.1177_17588359251370510.docx-0-Gene

Paper: PMC12597913
